Source: Rummagene, which extracts columns of genes from supplementary tables. Genes are given as human symbols even where the study used another organism, and not in the table's order.

Genes (10): ALDH2 ESR1 FOXM1 GATA3 KMT2C NF1 PTEN RB1 TP53 YTHDF3
Column: 41392_2024_Article_2108.nxml-Table_1-Genes

Paper: PMC11836418
